Paper: PMC10622181 (part 1 of 5)
Source: Rummagene, which extracts columns of genes from supplementary tables. Genes are given as human symbols even where the study used another organism, and not in the table's order.

Column: NIHMS1933889-supplement-2.xlsx-Upregulated_Genes_Overlap-Overlap_MN_SN_Astro
Caption: and found a substantial overlap in differentially expressed genes across fALS mutations (Figure S2D; **Table S1**)
Genes (7): BDNF, MAOB, TLCD4, PCDHGA3, PRPSAP2, SLC1A1, LIPA

Column: NIHMS1933889-supplement-2.xlsx-Upregulated_Genes_Overlap-Overlap_MN_SN
Caption: and found a substantial overlap in differentially expressed genes across fALS mutations (Figure S2D; **Table S1**)
Genes (28): PANK1, IRX6, ZCCHC3, ZNF737, MOXD1, ZNF253, RORB, PEX11A, KAT14, EGFL6, SFXN4, TMEM64, RNF175, TAC1, CHST9, TMTC1, MEGF10, ALG5, TRIB3, INKA2, ALG1, ZNF501, CYP7B1, SPINK1, MCCC1, NWD2, SYT10, SOX6

Column: NIHMS1933889-supplement-2.xlsx-Upregulated_Genes_Overlap-Overlap_MN_Astro
Caption: and found a substantial overlap in differentially expressed genes across fALS mutations (Figure S2D; **Table S1**)
Genes (546): PRIM2, KBTBD8, ADK, UNC5D, POLE3, SLC35E3, PKP4, NPTN, ERAP2, ACTL6A, RPN2, G3BP1, TM4SF1, HBEGF, CLSPN, TCAF2, PYGL, TRIML2, CDKN2B, CYCS, PRDX3, GSPT1, NAA50, GTF3C6, RAD18, PRDX1, KRT8, F11R, NARS1, BCCIP, ORC6, LTV1, TLR2, ECD, POLR3G, OCLN, MINPP1, JPT2, AGPAT5, TIMM8A, PRPS2, TMEM68, PTBP3, DEGS1, IWS1, PDCD1LG2, BEST3, WASHC5, NFE2L3, ODAPH, ASCC3, ATF6, ZMPSTE24, UTP14A, FZD6, HSPA9, LYN, FRMD6, CALU, TWF1, PRSS23, TMEM123, TAB2, BTBD1, LAMC2, GATA3, MAD2L1, ADPRH, LYPLAL1, NDC1, EIF2S2, FAM3C, EXOC2, EGF, HMGN5, DSG2, LRATD2, TJP1, OSBPL11, TMEM38B, TLR6, PSMA3, CARD11, SLC12A2, KLHL5, SDAD1, RRAS2, METTL8, DENND10, MYL12B, MICA, GJA1, ACTR3, BUB1, SLC4A11, CAST, SP110, DIAPH3, TRIAP1, GRPEL1, RPAP3, ITGA2, RAB11FIP1, TXN, CLTC, SLC49A4, TMEM165, XRCC4, ADAMTS9, EPHX4, SHROOM3, GFPT1, F3, DSC3, SDC2, TPMT, VSIG10, FSTL3, SERPINB8, MAP3K20, NUMB, DDIAS, CPA4, SFT2D1, MFAP5, ARPC3, AHR, POPDC1, ECSCR, SHCBP1, UAP1, UBA3, CA13, HS2ST1, EIF2AK4, IARS1, SLC38A9, ST8SIA6, PLEKHA7, SPAG1, EMB, CPSF2, DNAH5, GSKIP, UBA2, NT5E, GXYLT1, SLC25A24, ADGRG6, TRIM58, CXCL5, PTS, TIGAR, ALDH1B1, HSP90B1, ZWILCH, PTCHD4, SLC35A3, CD44, GDF6, PON2, CMTM6, KRT18, SOAT1, RAB11A, GNPNAT1, DNAJB11, TNFAIP8, SPATA12, NOLC1, PPME1, HES1, CCND1, POLR3B, VRK1, ARSJ, TPM3, ANGPTL4, PSMD14, LFNG, TSPO, ITGB6, PUM3, MCFD2, KIF23, ABRACL, INTS8, PALS1, MRS2, ANXA8L1, ANXA8, UTP3, LSG1, UACA, LRPPRC, CLTRN, CCNYL1, NUP88, GALNT5, PAK1IP1, EBNA1BP2, REXO2, ACOT9, DCAF13, PLA2R1, MYRF, STXBP2, TRPC4, CXCL1, ENC1, MAMDC2, RRP15, LIMS1, FNDC3B, UGCG, EREG, FRMD4B, C7orf25, TLR4, HNRNPA3, LEPROT, VPS37A, DKC1, PHAX, SFR1, ATP6V1D, CST2, PRR5L, STAT1, EZR, MYBL1, PLA2G4A, SLC25A17, UCHL3, OSTF1, S100A11, CD38, CHAC2, WWP1, FGF1, ANXA4, PDGFB, C12orf75, TARS1, ME1, E2F7, BZW1, RAB27A, DMRTA1, IGFBP3, PTGS2, ASPH, BCL10, PDE12, TNFSF15, TMEM92, IL18, ARHGAP18, NAA15, QTRT2, PDCL3, RIGI, GDE1, ANXA3, TRMT10C, EIF3J, REEP3, ERCC6L, DDX52, PTPN11, GNB4, MCL1, TOM1L1, TMEM87B, SERBP1, TPM1, MSH2, EPDR1, GNG11, NRK, SLC25A30, EXO1, PLAAT3, SP100, ANXA1, EDN1, CSMD3, SLC22A3, SGO1, SORT1, STK38L, GRSF1, PARP12, UXS1, GCNT1, NCF2, MTFR1, NUCLEOLIN, KRT7, PSMD6, NUP205, POP1, VAMP3, SHROOM4, CCDC34, NIFK, LYPD6B, CGNL1, MTAP, ADGRL4, CAT, PAWR, RASSF3, CAV2, CDK6, OSBPL1A, SERPINE1, TMEM154, NIP7, SNX24, TM7SF3, HSPA4, PAICS, MAP7, NAT1, SYNCRIP, CTNNB1, RPS27L, SRP19, GALNT3, GALNT7, CCDC47, RNF121, KCNK6, CCDC68, JADE3, SSB, DSP, TMEM50A, RAB29, PSTPIP2, GBP3, WDR12, CD2AP, BAG2, DNAAF10, RBM24, GAR1, FBXO28, PALM2AKAP2, GCNT2, PRDX6, NTN4, TOP1, RUMY1, CHMP4C, BRI3BP, WWTR1, PIGN, GPR87, LLPH, CALHM5, LRRC2, NAE1, OXSR1, GLA, TSPAN12, NOS1, MORC4, MICU2, TCIM, LPCAT2, TFPI2, PDCD10, LEPROTL1, VAMP8, COMMD10, PTCD3, PBK, TRIM55, PALMD, GALNT1, PGM2, BLZF1, EOGT, CTPS1, AIFM1, CMKLR2, ARB2A, ELL2, NPPB, PRR13, IVNS1ABP, STK26, MYL7, NCEH1, IL32, NEDD9, MELK, TXNDC9, PSMA1, UBE2F, RASGRF2, H2BC12, ADAM9, MCTP1, RAD51C, MRPS10, IQGAP1, AFP, DTL, RBM3, TMED5, DDX21, SLC38A6, KRT80, SNRPD1, IDE, DRAM1, ITGB5, PSMA4, SETD3, TRMT6, LRRC17, RCAN1, MLKL, JUP, TRIM6, IKBIP, JPH2, ABCC4, ETF1, PODXL, HNRNPA2B1, MRPL19, TNFRSF11B, C3orf52, RIT1, TIMP1, PSMD12, HMGB3, ALPK2, PLS1, FASTKD5, ATP6V1C1, DSC2, MFSD1, NUDT5, SSR1, TDG, MYO1D, CDC42EP3, GCLM, PEX13, CDK2AP1, ACTBL2, CLDN2, ADPGK, PDLIM1, PINX1, ENOPH1, CEP55, SYPL1, MALL, SLC2A13, ANKRD29, GPATCH4, SPINT2, KIF14, IDH1, LYAR, HSPB8, TCTN3, OCIAD2, ARAP2, CTTNBP2NL, NOCT, ANKRD1, PNO1, DHX32, DIAPH2, SLC25A13, ZNG1A, TTF2, GLO1, GGH, KPNA4, TMX1, MPZL3, MDM2, FGF2, BMAL2, NIPAL1, CAPZA1, SC5D, HYAL3, NOC3L, ZDHHC20, GTF2F2, HTR1D, LRR1, SPP1, SLFN12, TDRD7, THOC7, MOSPD1, HIBCH, CLDN1, HPRT1, FKBP14, APOO, SLC25A21, CLPTM1L, ARMC9, LMO7, ALDH1A3, ATP6V1E1, SP140L, SSR3, SYAP1, TSPAN15, METAP1, FKBP1A, DDX18, DCPH1, GCA, PLOD2, EXPH5, STX11, ACTR2, FABP5, SPDL1, SLC26A2, EXTL2, HACD1, NIPAL4, TMC7, COMMD8, SLC39A8, CELSR1, DEPDC1, VPS29, DLG1, RNF128, CENPK, ARPC2

Column: NIHMS1933889-supplement-2.xlsx-Upregulated_Genes_Overlap-Overlap_SN_Astro
Caption: and found a substantial overlap in differentially expressed genes across fALS mutations (Figure S2D; **Table S1**)
Genes (29): RCN2, GOLM1, NALCN, DNAJC25, KAT2B, CDKL2, PRNP, CBLN2, SLC39A6, TUSC3, TMEM200A, TMOD1, STK32B, ABCB1, TARS3, SARAF, AADAT, ITFG1, SHC3, MFSD2A, SCCPDH, VIP, INSYN2B, EXOC6, B3GALNT1, ST3GAL5, TFRC, NAP1L4, JKAMP

Column: NIHMS1933889-supplement-2.xlsx-Upregulated_Genes_Overlap-SN_Unique
Caption: and found a substantial overlap in differentially expressed genes across fALS mutations (Figure S2D; **Table S1**)
Genes (266): BLCAP, H3Y1, TNR, MCF2, LYSMD2, CTXN3, CNGA3, GRIN3A, GUCY1B1, NBEA, ACOT2, NIN, DUSP26, GLRB, HTR2A, CLK1, RFPL4A, ODAD2, KLHL41, TFB2M, ZNF395, C1D, SPOCK2, CYTH1, PDIK1L, COL13A1, RARB, EPHA10, HFM1, VPS13A, CMTR2, DACH2, HSD17B2, SLC6A12, SLC25A38, RPP25L, PITHD1, SNCB, KANSL2, MED7, C1orf216, C2CD5, PTGFR, FRRS1L, RXRG, PAXBP1, TSC22D1, VILL, SYT4, RFX6, PPP2R2C, VAV3, HENMT1, CNTN5, PCDH8, LMBRD1, PLCL2, SMKR1, GCH1, TRIM49B, ZDHHC23, CLK4, EMC3, GRIA1, OPRM1, ADCYAP1R1, ESRRG, GRIA2, ARFRP1, VCPKMT, CDHR1, GK, ELMOD1, SLC71A1, INSIG1, GADD45G, LINS1, SORCS1, PRIMPOL, PER3, ITGB8, PCLO, SLC6A17, QNG1, DIRAS2, TET2, SMPDL3A, MAGEH1, CPB1, NPPC, YPEL4, APH1B, RAB33A, SYNDIG1, TMX2, CLSTN2, CYP1A1, TUSC1, SATB2, PIGH, PTPRD, SLC5A1, ZNF697, MESP1, CGRRF1, MNX1, KCNC2, TBC1D30, TARBP1, TRIM43B, PCSK1N, LDAF1, FBXO4, SRPRB, STMN4, RALYL, FBXL15, ZCCHC12, BHLHE22, AQP11, GPR26, DNER, GRIN2A, C11orf87, DPY19L2, NGB, ABCG1, ECEL1, FSTL5, ACSS2, PCSK1, BTBD3, ARHGAP20, UNC80, TRH, TSPAN7, POU3F2, BRINP3, NKX6-1, SEC22C, SLC25A33, DNAJC27, BLTP1, ACP5, OGDHL, KHDRBS2, TMEM196, CHL1, CREG2, LEUTX, PI15, IRX1, DCHS2, TCEAL2, SLC24A3, HMCN2, FRMD7, DDRGK1, AMFR, ABAT, N4BP2L1, SLC32A1, HAP1, HCRTR2, SMIM18, C22orf42, PTBP2, GALNTL6, FAM131C, RTN1, DTNBP1, ZNF32, RIPPLY2, DLEU7, NCR3LG1, OXCT1, FUT9, GPR137C, SLC4A10, GRM7, EIF2AK3, RADX, FAAH, CAMK2B, GZMB, RGL1, RASGEF1B, RFPL4B, ALKBH1, RNF112, KCNK9, PNMA8B, AKR1C2, RBM39, LANCL3, SLC25A12, VEGFC, PDE7B, GUCY1A1, SCG2, SAMD3, BTBD6, ALG6, MBD3L3, TCEANC, ELP1, DHRS13, WDR17, ADGRG1, RRAGD, VGF, MSL1, SCN1A, GPR27, MAFA, MISO1, FCRLA, ZNF329, WDR19, PSD2, PTX3, TRIM49C, ADCY8, PCDH20, CACNA1E, TBR1, VPS50, RPRD1B, SUSD4, ANKMY2, RAE1, HSPA8, ZNF483, ADGRB3, CNTNAP4, ZNF667, TMEM178A, SLITRK2, PRKD1, EIF4E3, NOL3, DDIT3, TUBE1, IL18RAP, SHLD3, IKZF2, ANKRD44, ADORA1, CBLN1, P4HTM, PTPRO, MSMO1, NFIL3, ZBTB7C, ATP8A1, HMX1, HMGCS1, VWA5B1, HMGCR, GTPBP8, H1-0, FAM135B, HPCAL4, ZNF232, NAP1L3, FAM110B

Column: NIHMS1933889-supplement-2.xlsx-Upregulated_Genes_Overlap-Astro_Unique
Caption: and found a substantial overlap in differentially expressed genes across fALS mutations (Figure S2D; **Table S1**)
Genes (961): TNPO1, RAP1GAP2, PTK2, KPNA3, SEL1L3, LIG4, OSGIN2, NUDT15, THBD, OLA1, FARSB, NKAIN3, RAB3IP, SLC22A4, BNIP2, CHIC2, MMP24, WDR36, DDAH1, MMD, MTHFD2L, KSR2, VPS41, UHMK1, PRKX, CAPRIN2, SUCO, CAPRIN1, DPH3, FANCL, PPP1R2, XPOT, PDS5A, ZNF506, MAPK9, SRPK1, PVR, PACC1, NOL11, TRIP12, ATP8A2, ZSWIM6, PCED1B, SIRPA, PITPNB, ST6GAL1, YME1L1, XPR1, PPID, CASK, KPNA1, CORO1C, PEA15, MYO5A, PPM1H, RFK, GNL3, DNAJC7, CLIP4, UTP20, MTMR6, PRKCH, DNAH14, CCDC198, UBE2A, ZNF121, CDK17, SPINK13, RGS3, VEPH1, ULBP2, OAZ3, SRSF2, PLEKHB2, B4GALT6, COX20, DOCK10, PRKAA2, YWHAB, HAS3, ETV6, DNM1L, UBE2L3, TCP1, CACYBP, TRIM37, KIAA0930, ITGA6, C10orf88, KTN1, ST6GAL2, KMT5A, SLC25A20, APMAP, NRARP, SRD5A1, EDEM1, RAB1A, MYO6, CHD1, COQ10B, ANTXR2, PAPPA, ANK3, GCNT3, ZNF326, OPA1, SNAPC3, OGFRL1, CYB5R4, EIF4E, SGPP1, STXBP4, TMEM9B, NEFH, HTATIP2, CEP70, RCHY1, STIM2, LRP12, EXOSC9, WSB2, ADSS2, CCDC148, VSIG1, ITGA4, CD163L1, OSBPL6, PXYLP1, ULBP3, LRRFIP2, AK4, ARPP19, ABCA8, ZNG1B, UTP25, KDM1B, C1orf115, RHOB, DDX20, PARG, IGFBP1, RAB22A, PHTF1, CUBN, MAP3K9, SYT13, KLF6, PDE1C, MTDH, TENT4B, ATP10A, PRKAG2, GLRX2, CHST15, CDK5R1, RPF2, YWHAG, OTUD4, AP3M1, GEN1, HERC4, TYW1, SERPINE2, ABCA1, CDH10, CDC42SE1, HHIP, SH3GLB1, BATF3, YWHAQ, RAB10, SUGT1, ARFGEF3, LGALS8, TAF4B, LGR6, CYB5R1, NUDT9, SCN2A, GPRIN2, BRIX1, ANKRD55, AGTPBP1, EVA1A, PPTC7, NUDCD1, ACSL3, MYCT1, DLAT, DCBLD2, NFKBIZ, PSME4, VDAC3, NDUFS1, TMEM62, RSL1D1, PGM2L1, SEH1L, ABI3, SPPL2A, OPCML, USP14, H2BC5, AP1S3, CHORDC1, LMBR1, PPP1R21, SPRED1, XRCC5, RGS4, ANXA10, GTPBP4, CUL4A, CDC50A, VKORC1L1, PWP1, AMD1, SUSD1, MED17, CNEP1R1, ZC3H15, GPR180, L3MBTL3, DNTTIP2, ADAT2, MED31, NUP35, TMX3, HS6ST2, AREG, PIK3CB, ADAM23, PAG1, RSU1, NSRP1, SEL1L, RTCA, CHML, CCDC43, TOP6BL, MICOS10, MBD2, FGD4, VMA21, RTF1, OAS1, SRSF1, PDCD6IP, IL4R, PPP1R14A, SERPINB2, GFM2, UBQLN1, SCARB2, ANKRD22, PTP4A1, SETD7, FBXO33, UCHL5, CDC27, VEZT, EIF1AX, SCN9A, VPS35, BAZ1A, YTHDF2, PPP3CA, KIF5B, PCNX4, IGSF23, LHFPL2, PANX1, MPHOSPH6, KPNB1, HUS1, G3BP2, PCMT1, MZT1, FKBP3, DENND4A, SLC9A6, ADAMTS6, ABHD5, MTRF1L, WDR44, ZDHHC2, BMP2K, ABITRAM, PSMD10, PBDC1, TOMM20, RRM2B, NCBP1, POLA1, LAMA3, ATP6V1B2, SLC6A1, PRKACB, C8orf76, AP1G1, SLK, RBM8A, INHBA, UBE2T, PHF6, PLPP4, RAC1, MFN1, ISOC1, MB21D2, UTP6, SACS, RNF149, AIDA, MTHFD2, CPD, UBLCP1, ERO1A, ZMAT3, TUFT1, PPP2R1B, ZNF281, EEF1E1, PUS7, DYNC1LI1, HACD3, PTPN12, IFNAR2, TVP23B, WNK4, EIF5B, SLC19A2, PLCB1, TGFBR1, MARCHF5, SBDS, TMEM65, RND3, CALM1, ATP1B3, RBM28, AHCTF1, CLIP1, LRRIQ1, PKIA, TIPRL, SMAD2, RBM34, ABL2, KCNAB1, ARHGEF28, SARNP, PLCB4, PPA2, KCTD9, PCGF5, KIF21A, TMEM255B, SCFD1, SOX7, BBS7, PLEK2, PPP2CA, UBA6, TSPAN13, RNF168, MTX2, ATP13A3, DCAF12L1, YPEL5, NALF1, DPY19L1, DLD, BTBD10, MLLT11, NUFIP1, PCDHA5, EPB41L4A, CISD1, KLHL4, NLN, ABCE1, HSP90AA1, GNAI3, TM9SF3, NT5C3A, MMP10, FGF5, EFR3B, USP38, CCT4, HDAC2, PDHX, HNRNPH1, HEY2, GOLGA4, NOP58, SFT2D2, CSRNP1, AZIN1, SPTLC2, ITGB1, ATL1, CLDND1, MMP7, CNOT7, DOCK4, S100A10, IL1RAP, CLDN16, SLC44A5, CARNMT1, INTS13, DHX15, SEMA3C, TLL2, LEO1, PLCH1, SERPINI1, AK3, CXADR, UBASH3B, EPGN, ENDOD1, TPRG1L, MFAP3L, GRB14, GPR155, PPP2R2A, CMAS, LNPEP, WDR43, UBE2K, PTPRE, CCL26, C3AR1, OLAH, CSTF3, LYL1, RDH11, NHS, DRP2, IL6ST, TTL, SLC39A10, SNRNP27, PMAIP1, UBE2N, SPRYD7, MRPS35, TBC1D19, SLC30A7, PYROXD1, SLAIN1, TARDBP, STK17B, ADGRF5, ATL3, DYSF, PPP2CB, ZNF215, SHC4, PWWP2A, GFM1, MPP1, TAL1, RNF8, ABCB10, ADAM19, ME2, PTPRB, SSTR2, TAF13, BHLHE40, RPGR, CPNE8, CHD1L, KATNAL1, ACBD5, NDFIP2, MEI4, OSTM1, ATP6V1H, PDP1, ORC2, JAG1, FAM107B, RNF14, CALM2, AKAP12, ZNF124, TAB3, NAA25, CSE1L, ATG5, CCNDBP1, GABPB1, CDV3, PRPF3, CAP2, UGT2B7, PPP6C, DPP4, TMED8, SERINC2, ARL6, INSIG2, SMURF2, EDEM3, RBMS1, NSUN2, DNAJB6, IDI1, SNX25, FBXL2, MIMS1, IMPA1, TMEM178B, FASTKD2, OTUD6B, C1GALT1, ANGPT2, RELCH, SLC9A7, GRIP1, PLRG1, RALB, PNPT1, CARS1, NUP58, FBXL13, MALT1, TMTC3, FRY, PLEKHA1, CCND2, PDLIM5, STX6, CD58, MSRA, KIF3A, HSPA4L, SNRPA1, MYLK2, FIG4, UBR3, SELENOT, NCKAP1, CYRIB, CCDC82, STRIP2, THUMPD2, CXCL8, ADGRF4, SLC30A1, MTFR2, SORL1, GSTO1, CDS1, PPP6R3, HSDL1, DOCK7, ACER3, RNF152, MINDY3, CDC16, YWHAZ, SVIP, PTPN3, WNT5B, MDH1, CERS5, SLC35G2, TMEM156, CYRIA, ETFA, LPP, RASA2, TGFA, USP24, NIPA1, BICD1, FGB, GNPTAB, DKK1, RPS6KA3, TIMM17A, FSD1L, INTS7, MCM8, CPEB4, FBXO45, NDUFAF4, SNX14, ENAH, CAB39, RABGGTB, MACIR, IARS2, ALG8, EPS8L1, CPPED1, PADI1, PRKAR1A, UBXN8, RAB27B, LRCH1, VSNL1, IL15, RSPH3, SLC35B4, ATP8B1, RMND1, LYPLA1, WDR75, LACTB, LARP4, MET, OR2W3, PCDH1, MARCHF4, ZNF195, VDAC2, PTRH2, BMS1, REEP5, HEATR1, ZBTB38, DCBLD1, FASTKD1, VCAN, STRAP, ARK2N, HSPD1, RIC8B, HEXB, SLC37A1, PPP1R14C, UBE2E2, CCDC90B, CHRNA9, BTN2A1, ACSL4, LIPG, CD59, LARS1, TDRP, RIOK1, CCDC50, SGTB, MEF2A, PPP3R1, USP31, VASP, IL7R, CUL2, ATR, ATG4A, RAP1GDS1, RBM18, PPA1, SULT1B1, RNF11, STX7, STX3, GRB10, ANO5, POGLUT1, DHX9, ANKRD30B, CYP51A1, LIFR, ANAPC1, ICA1, FLT1, PIK3AP1, JPT1, HSPH1, NUP155, DCAF6, PTPRJ, SLC38A1, DDX47, QTMAN, CEP135, CD55, FAM199X, MBP, MCAM, ATXN10, CYP3A5, MAP9, PDK1, RBM41, SNRK, CSNK1G1, BLOC1S6, ITPRID2, MYEF2, ISG15, CBFB, EIF5, TMEM181, GDAP2, DUSP3, UBE2V2, QPCT, ZPLD1, TAX1BP1, USP15, ESF1, TMEM192, ZFAND5, ITGB3, PAFAH1B2, NIPSNAP3A, SEC23IP, POMP, PNP, ERC2, RPP40, TOP2B, DGKG, FEZ2, FGA, PERP, UTP11, TMEM126B, PCDH10, RPF1, NEGR1, SLC12A8, C19orf12, TRA2A, MAP1LC3B, LRRFIP1, PPHLN1, OSBPL3, CATSPER1, PHKB, CUL3, CEMIP2, IL33R, ADAMTS16, MMP1, SLTM, MBTPS2, TRIM24, LRRC8C, BLOC1S2, NPHP3, RIMS1, CRYZ, DCUN1D5, TAGLN2, AMIGO2, ANKEF1, SLC25A18, AP1S2, NMT2, BPGM, DDX10, BPNT2, ATP6V1A, GLRX3, TINAGL1, TSTD1, MICAL2, NOL7, ASAH1, STARD3NL, PICALM, LCLAT1, GAN, DDX46, PTGES3, CCT5, CACNA2D1, NCBP2, PDGFA, SCAMP1, CANX, TIAL1, ZUP1, SSTR1, VCPIP1, DYNLT3, SKP1, ECT2, IPO8, IFNGR1, EXOC6B, NKRF, PSMC6, OPTN, ZNF267, UBXN2B, TM2D2, FAM177A1, SUPT20H, ZNG1E, HIF1A, NEDD4L, CD46, CYLD, RIOK3, TBCE, ALCAM, SNX6, TAOK3, CARMIL1, LRRC7, ELOVL6, TNFSF18, P2RX5, DHRS9, RPRD1A, C5orf46, AFG2A, ANKRD18B, SCOC, FLVCR1, SMS, BCHE, NEK7, PPAT, FRMD5, ARL4C, DNAJA1, SLC71A2, MSANTD3, CST1, LIPH, SLC4A7, TRABD2B, NOAZFP, ARL6IP5, SMAD7, LNPK, FAR2, RAB3B, SELENOI, DNAJC6, CYTL1, ATP2A3, STK39, PSMD1, KIFBP, SLMAP, UPK1B, ATP2C1, SMARCA5, HNRNPU, SH3KBP1, CCDC81, ANKLE2, CACNA2D3, ACTR10, PAPOLA, SERPINB4, CRLF3, PANK3, CCT6A, TTC19, WDCP, PLAA, PDE8A, CDH6, UHRF2, GLS, APOL1, BPNT1, HSPA12A, WDR3, LIN7C, ERLN, SLC2A9, USP12, COL25A1, MAK16, CCT8, PAQR3, SH3RF1, LAPTM5, B3GNT2, EAF1, EFL1, KPNA2, ADAM12, RIPK2, THSD7A, AGFG1, UGGT2, C2CD4A, ACAT1, TPD52, TNIK, EIF2S1, ADAM10, STARD13, PRPS1, PARD3, TTC9, PEDS1, CCL23, RO60, GALNT14, TTLL7, TMEM151A, PCYT1A, SGCB, MSI2, CYSTM1, CCT3, DCDC2, MEMO1, SYT1, NPFFR2, CCDC112, NOP10, ST8SIA4, SHTN1, FUBP1, CELF2, TTC27, IFNAR1, CREB5, SULT1C4, SANBR, GLIPR1, MRPL50, UGT2B11, TMEM33, LAMP2, HS3ST3B1, SPATA18, NBN, FANCI, MAP3K5, CCT2, NECTIN3, SERPIND1, MOB1B, ASAH2B, NLK, AVL9, NIPAL3, DDX5, ARPC5, ZNF92, ATE1, FHOD3, ESM1, TBPL1, PDCD4, WNT5A, PCDHGA7, SLC25A4, CDH2, GPHRB

Column: NIHMS1933889-supplement-2.xlsx-Downregulated_Genes_Overlap-Overlap_MN_SN
Caption: and found a substantial overlap in differentially expressed genes across fALS mutations (Figure S2D; **Table S1**)
Genes (23): MLXIP, JARID2, FLT1, TCEAL5, CDIN1, SLIT3, BCORL1, TSHZ3, TNS1, BAZ2A, ARIH1, CAMK2G, DUSP9, SLITRK6, FBXL20, GATAD2A, TCEANC2, S100P, RFTN2, SNAI1, SEMA3C, NETO1, BRD4

Column: NIHMS1933889-supplement-2.xlsx-Downregulated_Genes_Overlap-Overlap_MN_Astro
Caption: and found a substantial overlap in differentially expressed genes across fALS mutations (Figure S2D; **Table S1**)
Genes (393): IRX3, ASGR1, SORCS2, DLG4, DNMT3A, ZBTB46, PCDHB15, WDR91, CYP46A1, CACFD1, NTRK3, TCEA2, KMT5C, CACNA1E, TMEM185A, SLC12A5, ADRA1B, TMEM198, FIGNL2, SSC5D, ENGASE, ATXN7L2, TP53I11, DNAJC4, NTRK1, ETS2, SLC9A3, PCDHGA10, ANKRD13B, CHRNE, GTF2IRD1, ZNF843, CADPS, TSPAN7, CXXC1, PLD3, PTN, RPS6KA2, CNRIP1, PHF2, C17orf107, AJM1, USP11, AMH, STX1B, DCHS1, HGF, CEMIP, MAPT, TPPP3, ISL1, KIF5C, A2M, KCNN1, JUND, PER1, HDAC6, GNG3, TLCD3B, SMARCC2, OSBPL5, PRRT2, KANSL3, SYN3, CHN1, PCIF1, GPM6B, TMEM130, CASKIN1, RUNX1T1, NCAN, CAND2, RNF112, ARHGAP20, C1orf226, C2CD4C, C14orf132, ZNF395, CUL7, SOBP, BEND5, UNC5B, EBF2, NEFL, FAM171A2, SYT4, HIRIP3, SHF, APBB3, COL6A1, GPR173, CLU, CAMK1G, GUCA1A, COL6A2, YPEL4, FAM234B, MATCAP1, SAMD11, NAXD, FRRS1L, EYA1, PLA2G6, UBOX5, CLIP3, TRIM41, CACNA1G, SCRT2, PIK3C2B, EFNA3, BTBD2, CBX4, TBKBP1, CCDC106, DACT3, THAP11, RASA4, DPF3, KIF26A, NELFA, MAST1, LRRC55, TUBG2, PTCHD1, ITGA10, ATCAY, SYT11, ABCB6, REEP1, PRDM16, ARHGEF25, GNAS, WBP1, STMN4, PYCR1, CIC, RNF227, SSBP3, DPYSL2, ZSWIM8, INSRR, ZMYM3, COX6B2, CTC1, NEFM, TMEM121, EFNB3, ADAMTS10, PDZD4, EVL, CREB3L4, SEC31B, IFT140, WDR24, GANC, ACRBP, PHF24, ASPRV1, CPLX1, WDR13, TFAP2E, ZNF441, SNAP25, SLC27A1, SEMA4C, PAGR1, LRFN1, NDRG2, MAPK8IP3, PRR36, APC2, TMEM59L, SLC25A42, RBFOX3, SPOCK2, UCN, THRA, EBF4, XRCC1, PJA1, FNDC5, SYNGR1, SLC35E2B, ALX3, RIMBP2, GPR176, GNG7, ZNF358, PEX6, HIC1, BRF1, FAM20C, PYGM, IGLON5, CD68, MED12, PRSS53, ARHGEF4, CIMAP1B, ODAD3, RTN1, ANKRD24, KNDC1, ACE, HS6ST1, OGDHL, GRIN2A, CACNG7, MFAP4, SETBP1, GALT, DNM1, EZH1, FAM229A, USP21, SAP30L, SLC66A2, SAP25, NISCH, MDGA1, CACNB3, DDAH2, TM9SF4, NLGN3, LRRC27, TMCO6, CADM3, CA11, PCBP3, ZSCAN18, DNAJB2, SYT7, NRXN2, PCED1A, BAALC, PRPH, PURG, LOC728392, DPYSL5, KIFC2, TMEM143, DTX1, VSTM4, CRY2, PTPN5, NECAB2, IL11RA, HCN2, C11orf87, UNCX, TMEM8B, HSD3B7, PPFIA3, SEMA6D, MYH7B, GDAP1L1, MXD3, CLCN4, DRD2, RAMP1, LURAP1L, INPP5J, ADAM11, TMEM225B, EOLA1, GPR153, DTX3, JRK, KLC4, RUSF1, SCG3, GRK5, C1QTNF4, STAC3, PIANP, OSBP2, CBX8, FAIM2, CAMKV, KAT8, FXYD6, ETFBKMT, FGF18, SNED1, GDPD3, TSPYL2, MAP3K12, ARHGAP33, FAM131B, FABP3, C16orf86, WDR6, SLC68A1, GABRA3, TCF25, DNAH1, P2RX3, ZNF467, NUDT10, MINDY1, ADCY3, BTG1, POU6F1, MZF1, DENND2A, GCK, PPP1R3F, MAP1LC3A, CIRBP, PTH1R, AEBP1, BCL6, KLHDC8B, MAP2K5, ZBTB16, YPEL3, MTMR4, TTYH2, ZNF862, WDR82, RGS11, HCFC1R1, TRO, GPR162, LSM14B, SPAG4, RNF144A, C3orf18, PSD, MPP2, MTHFR, SCART1, TMEM145, PYGO2, CPT1C, CHD3, TSPOAP1, NYAP1, AP3B2, IFT172, ZNF496, DOC2A, CTIF, ITGA2B, DNAH2, ZNF34, SLC22A17, SHC2, DIRAS1, GLTPD2, CDH20, ONECUT3, CALY, YPEL1, CORO2B, TIMP2, NOS1AP, NKX6-2, GALNT16, LMTK3, PLPPR3, HSF4, RET, PLEKHA6, SEMA6B, SEMA6C, ZNF423, PNPLA7, MEX3D, ANKMY1, ASTN2, AKR1C1, PEX5, ING5, ZNF579, GTF2IRD2B, INKA1, EOLA2, PRCD, CRTC1, OSBPL7, GAREM2, PHF21B, SNN, FZD9, TMEM240, ZNF135, PLA2G4B, RTN2, ANKS1A, ZNF785, PLK5, HDAC5

Column: NIHMS1933889-supplement-2.xlsx-Downregulated_Genes_Overlap-Overlap_SN_Astro
Caption: and found a substantial overlap in differentially expressed genes across fALS mutations (Figure S2D; **Table S1**)
Genes (38): CNN2, WWC3, MATN3, BST2, HEPH, SELENBP1, PCOLCE, SFRP2, PLAC9, PCBP2, HSD17B10, SOD3, EFS, CEBPD, DDR2, NID2, SMAD6, PHF19, LPAR1, COL6A3, CSRP1, PHGDH, STING1, TIMP3, CTSC, TMEM54, COL1A2, PLEKHA4, FBLN5, FZD2, ZCCHC24, CPS1, IGF2, TMT1A, DES, EMP1, CD248, EMP2

Column: NIHMS1933889-supplement-2.xlsx-Downregulated_Genes_Overlap-SN_Unique
Caption: and found a substantial overlap in differentially expressed genes across fALS mutations (Figure S2D; **Table S1**)
Genes (477): CAVIN2, RALA, IGF2BP1, ADGRF5, TCF12, POU2F1, TRIM55, SLC12A6, PCBP1, ZNF587, NFX1, SOWAHA, TUBG1, DLST, RASL12, HNRNPUL1, IGFBP7, RSU1, ZIC3, TKT, TSPO, NFIC, FERMT2, COL5A2, TUBB4B, S1PR1, RAC2, SULT1C4, P2RY6, FOXC2, S100Z, DNMT3B, IRAK1, IL36RN, XAF1, SOX17, SHMT2, NKTR, CYP27C1, ZFP36L1, TNNT2, CTNNA3, TPM2, STAMBP, MYOZ1, MCU, FOLR1, COPA, AP2M1, HSD17B4, HNMT, PA2G4, BRIP1, S100A11, TMPO, HJURP, MSRB3, ZNF66, VIL1, PDLIM7, MYOCD, TUBB6, PTPN14, SKA3, CASP4, MGLL, MYL4, STK38, PSRC1, KIF18A, ASF1B, ARF1, NMT1, FYRD1, GAL, UHRF1, RFLNB, USHBP1, DIAPH3, ERG, TBXT, SPATA13, FRMD6, EDN1, IL18, ESAM, BUB1, CALD1, SYTL4, CIDEA, MMP9, CXCL14, PDLIM3, TM4SF1, TRIM58, FANCI, PTGES, TRAF7, CENPA, PROSER2, RBPMS2, ERP27, KRT16, GARIN1B, MEIS2, NCK2, ACTL6A, SUCLG2, DEPDC1, CD74, ACTB, S100A3, CCDC18, RAB5C, ITGA2, PREP, KYNU, ELMO1, PABPC4L, KRT17, FYB1, ZYX, ELAVL1, KIF4A, COL11A1, VNN1, VWF, TGFB1I1, MFAP5, SRGAP2C, PARPBP, ESM1, LEFTY2, LYPD1, FREM1, IL32, S100A14, ENO1, ZFHX4, MYBL2, FOXN3, POLR3G, VTCN1, FST, TAGLN, TRABD2A, EPAS1, MYL7, SERPINB1, RHOJ, CAPZB, CDCA4, MTA3, HSPA2, LOX, ORC1, EHF, LYPD5, CER1, SYDE1, MSN, GJA5, HAAO, CCN1, SPRR2D, TEAD2, COL2A1, GINS4, OTX2, CCNB1, CORO1C, LYN, FLI1, KRT19, CBL, NEXN, ACOT13, ARHGAP29, SERPING1, ANXA5, SACK1D, TCF4, SCN10A, MB, IQGAP3, ROBO4, DPPA4, OAS3, CDCA8, JPH2, AR, ANKRD1, PHLDB2, TCIM, TRIP13, PLSCR5, TINAGL1, STON1-GTF2A1L, BGN, RBBP8NL, SAA1, ARHGDIB, ERAP2, KRT8, TXNRD2, FANCD2, CENPF, MCM10, CCNA2, KLK6, ACTC1, LEF1, KRT18, CDCA2, SCEL, NCF2, NT5DC2, IGFBP3, TAC3, KCTD5, ASPM, PSTPIP2, ACTG2, MAP3K7CL, APOL6, FAM89A, PEAK3, PGF, SPOCD1, UPK2, USB1, THBS1, HAS2, BCL2L12, BMP6, ADGRL4, MYEOV, LOXL2, TPM1, RGS5, ZFHX3, MMACHC, RHBG, TFAP2A, RRAS, COXFA4L3, SP100, CDKN2B, CDC20, CCN2, NUSAP1, MIXL1, NEK2, PRRG4, MECOM, TCF21, MEF2C, INHBA, UBE2C, KDELR3, CAV1, HSPB1, DLGAP5, MYO10, ERCC6L, PFKP, VRTN, TLR4, DOCK5, STAP2, C3, NLRP7, ZNF605, GSTA1, SLCO2A1, LYPD6B, APLNR, LDHAL6A, PLAT, ANLN, SHKBP1, CLDN10, ZDHHC3, NCCRP1, MOB3B, TTK, DNAJC22, FARP1, CITED2, CAVIN1, KIAA0930, NPPB, KRT7, GOT2, CRYAB, DNMT1, EFHD1, VCAN, ACTA1, MAP7D3, ZBED2, ACTBL2, ALOX5AP, TGFBI, LMCD1, TFPI2, MAP3K20, AFP, DAPP1, GARS1, PRR11, HRH2, PPM1J, MARS1, WARS1, ZFHX2, ITGB6, PMP22, OGFOD1, EPB41L2, CEP55, ETV6, TMEM255B, GLIPR1, AGO1, S100A9, TMEM52B, TMCC3, ETS1, FSCN1, TEK, CNN1, FLRT2, MTFR2, IFIH1, KRT14, CDH5, CDT1, ST6GALNAC1, BMP4, SEPTIN11, TK1, WIPF1, APOA1, EIF4EBP2, FBXL7, COL3A1, BARD1, SFN, CHRNA9, NNMT, MKI67, CDC6, FAM114A1, RNF26, FGF1, PSME3IP1, NIPAL4, HMGA1, ERVMER34-1, RNASE1, PDLIM5, GDNF, SMARCC1, TRIML2, LDLRAD4, SHC1, PSMD2, EXOC3L2, TROAP, PLAUR, HS3ST3A1, KRT9, S100A1, TMPRSS13, LIMS2, HNRNPL, EPSTI1, LMOD1, TPX2, CUX1, OLFML1, S100A16, KCNK6, MED14, PRTG, RMI2, LCP1, UCP2, NPY, KANK4, MYL9, PHACTR4, SHROOM4, CAPNS1, GTSE1, STK25, NCAPH, BUB1B, MEOX1, SYNPO2, TCOF1, KLK8, LY6K, CYP26A1, ANKRD11, COL1A1, VGLL1, SEPTIN9, GFPT2, BCKDK, MCM5, PAICS, TPM4, TLR7, XAGE2, UBE3B, CYYR1, CFAP58, GNB2, VIPAS39, VSIG2, LRRC32, TOP2A, GATA3, TRIM38, DMAC2, TACC3, USP44, PCED1B, CDCA3, PLK1, GABRP, HAND1, CRACDL, HMMR, CCNB2, FOXM1, OLR1, EIF2AK1, STK17B, RASGRP3, GGTLC2, TGFB2, HMGA2, RPAP2, IGFBP5, CST6, LRRC3B, PPME1, POLQ, SPON1, DAB2, TNFSF15, FSTL1, AURKB, DHTKD1, BIRC5, CCDC80, CCBE1, AUP1, CKAP2L, PRR9, UBFD1, JCAD, CIT, SUN3, BAMBI, IFITM2, KIF20A, LRRN4, KXD1, TMEM40, TUBA1C, C11orf16, ANXA8L1, PARD3B

Column: NIHMS1933889-supplement-2.xlsx-Downregulated_Genes_Overlap-Astro_Unique
Caption: and found a substantial overlap in differentially expressed genes across fALS mutations (Figure S2D; **Table S1**)
Genes (809): ALDOC, ATP6V1B1, SMO, METTL27, ANPEP, TRPC6, TPGS1, CCDC102A, MAP3K15, SIRT3, COL9A2, HUNK, MED9, MID1IP1, PAX8, NSMF, FKBP5, SLCO4C1, WASHC1, B3GNT8, ESPNL, GLT1D1, HOXB5, C21orf58, PER3, SMIM10L2B, FCGRT, RARG, DHRS13, NUPR1, F10, NCKIPSD, WNT9A, LGALS3, VPS39, NTN3, ALDH6A1, ATOH8, PRX, VAMP1, UCK1, HAUS4, DKK2, ZNF784, VMAC, ADM, MYLK3, BCAS1, CORO6, ALKBH2, TCF7L1, CTNNBIP1, THTPA, PHYKPL, CEP68, TUB, NAB2, MAGIX, ACTN3, LYRM9, PLD2, FAXDC2, MTSS2, TFAP4, PLCD4, FBXO17, CASP1, AMIGO3, FAM13C, ZNF846, CCDC74A, ADAMTS15, SRGAP3, QARS1, MAMDC4, YIPF2, ABCC6, GLB1L, CRISPLD2, ARHGAP4, APOC1, PRDM11, HLX, EYA2, MAN1C1, OCEL1, HEXA, ART3, MED29, ARHGAP36, ARRB2, GPR68, ZNF853, TBX3, PGGHG, TUT1, MDFI, PNMA8B, KIAA0040, MGAT1, ACBD4, CRABP2, ZNF503, CYB5R2, TMEFF2, TOM1, STX5, GLRA2, CFAP77, FOXO4, CACNG4, NFATC1, STK36, CHST6, MKS1, TRIL, TECR, DAAM2, IRF2BP1, TMEM80, ADAMTS4, RAB24, FRAT1, PODNL1, PTGDR2, KLHDC2, IDH2, XPC, H1-10, UNC119, BCKDHA, SPRY1, MYL3, SNTA1, KLF4, TMEM204, UFSP1, EFEMP2, SLC43A1, ART5, HSPB7, MAGEL2, ADAMTSL4, PODN, MAGEF1, RHCE, SSC4D, CCDC8, OLFM2, CASS4, ZNF599, NATD1, ALDH1L1, ISLR, FIZ1, ZNF575, C17orf113, SRPX, ZNF324B, CELF3, KANK2, DELE1, NTN1, NFATC4, GUSB, PARS2, GVQW3, NUCB1, EFNB1, CACNG8, CCS, PAMR1, PLCD1, AKR7A2, DSCAML1, KCNK2, BBS1, CALCOCO1, KEAP1, LGI2, MESP1, NOTCH2NLB, BSCL2, MAPK7, IL17RC, TMEM42, COQ8A, HOXD8, TENT5B, JAM2, ZNF282, TCEAL3, CDC42EP4, HOXA2, CDH18, GPX7, SLC6A9, HOXB3, ZNF688, SCARA5, PC, MXRA5, FOXO6, IER5L, LRTOMT, FBXL12, TSSK6, LTBP4, SLC30A8, ANGPTL2, NR1H3, CDC25B, CDKN2C, DDX25, HOXB4, PTX3, PLEKHG4B, CENPB, ACSS1, ARNT2, RTKN, ITGBL1, PKIG, EDN3, LOXL4, HOXB6, GRIA1, TSPAN11, PNPLA4, GLT8D2, CCDC74B, CSNK2A2, DKKL1, ZNF747, ADGRA2, ABHD14B, IDNK, MPI, PHLPP1, SMIM10L2A, ZCCHC3, FABP7, SYNE3, ADAMTS2, NYNRIN, STAT2, MXRA8, CCDC163, FMO3, PIGQ, PTGIR, SLC16A5, GPNMB, TYMP, LKAAEAR1, PARP10, ZNF584, KCNIP3, CYP27A1, PPARD, MLIP, CTHRC1, PALM, ZNF865, LIME1, CDH24, CRELD2, CCR10, PCDH18, WTIP, ELN, C14orf93, SLC2A12, CRTAC1, ZNF581, ARPIN, AKNA, MAP3K6, SUMF2, TSKU, CD24, PTGDS, CD22, C7, IFI35, METRNL, APOLD1, MMP23B, TRANK1, FGFBP3, ATXN7L3B, C17orf100, PEX11G, MAB21L1, SLC47A2, THBS4, PDK2, PRKCSH, CASTOR1, ACTMAP, ADSS1, EEIG1, PDZRN3, CRABP1, TECTA, CCN5, JPH4, MARVELD1, SHISA3, HNRNPA0, DVL2, OXA1L, HLA-A, HSPB6, TMEM200B, RGMA, THY1, C11orf68, H6PD, GJC2, MST1, ZNF362, CYGB, PEX39, MSX2, METTL25B, UBE2L6, NQO2, CHI3L2, FHIP2B, ASS1, FAM180B, C1R, COQ8B, MAMSTR, LOXL3, PSCA, MX1, FUT8, EEF2, SCRN2, GAA, SPEG, LDOC1, WNT11, SMIM1, MKRN1, SLC25A29, HEATR6, RAB3IL1, SMTNL2, TSC22D3, OLFML3, GDF5, IL2RB, PPM1M, C1QL1, SIM1, SNX32, PCDHGA6, COLEC12, SLITRK1, CROCC, SIX5, KHDC1, EPOR, CYP11A1, PRPSAP1, RBM15B, CD180, ZNF880, TRPV3, SERHL2, DCT, HR, SCARA3, ZNF446, GREM2, COL26A1, DRC10, DPT, TESK2, ZNF626, AVPI1, OGG1, ALKBH7, PFN4, FBLN2, TNFAIP3, EEPD1, PCYT1B, RTL8C, SLCO1C1, KATNAL2, ZC3H10, EML3, NTN5, ZNF212, TMEM119, GXYLT2, TMCO4, SLC16A11, ODAD1, IFITM1, RPUSD4, SND1, PTGER2, MAGED1, S1PR2, ZNF500, ACTR1B, ZNF263, JAK3, GPC3, TOX2, SH3BP5, KLHL26, EMILIN3, PKDCC, MEPCE, NOTCH2NLA, C11orf71, TEF, IFT122, SLC10A4, GLIS2, TNNT3, NOA1, ECH1, TMEM101, APOBEC3G, WNT2, SLC25A23, TWIST1, AARS1, DMPK, H1-0, PATZ1, B3GNT9, CILP2, OAF, XPNPEP2, ZNF783, PXMP2, ROBO3, TRAPPC6A, HOXA5, BOLA1, FASTK, AMOTL2, HPD, LNP1, PDGFRB, GAPDHS, IRAG1, SCN2B, ABHD16B, FES, PRRX1, ZNF517, SORBS3, TNNI2, KRABD2, SPATA4, THBS3, AXIN2, PDGFRL, KCNE4, C1orf56, SLC39A4, OPLAH, HESX1, CALHM2, NNAT, ABHD8, SOCS1, TSPAN32, LZTR1, CNNM3, DGLUCY, TNS2, LAMA4, PCDH20, ADRA2B, PLIN2, CDAN1, MMP2, JDP2, FAHD2B, IFITM3, PVRIG, ECHDC3, EIF3F, POLL, PRICKLE4, CNTN5, ADAMTS1, CEP164, NFIX, BET1L, FBXO46, TSPAN4, CA9, MRC2, FLT3LG, FBLN1, ALDH1A2, RHOBTB2, GLI4, ZFPL1, EVA1C, PCSK4, RECQL5, ARHGEF40, CD81, KCNK1, SERPINF1, SLC43A3, NFE2, PGAP3, DUSP15, ROM1, ZNF324, CLDN11, CSDC2, CYB5D2, ZNF740, WDR88, ZNF578, KLHDC3, HTR2A, PHF13, TWIST2, MFAP2, PAPLN, LHPP, PTCH1, C2orf68, RCOR2, CRYM, NRTN, ST6GALNAC6, PLEKHA2, SUOX, MGAT3, SNX12, LDB2, NGFR, TLE2, C1S, C1RL, BOC, FRZB, TAB1, GIGYF1, HIF3A, NBPF3, ACOX2, RTL8B, AGT, D2HGDH, PRKD1, EMILIN1, TRAF3IP2, CPZ, PIGV, PLPP7, MAN2B1, SHOX2, CAPS, NHEJ1, VWA5A, SPSB3, ARAP1, ARFGAP2, CLMP, TUBGCP6, ARTN, OBSL1, VSIG10L, TRIM45, COL16A1, PPP1R3E, KLF15, HOXB7, TUSC1, NT5M, SEMA3B, URB1, CLCN1, TOX, PLEKHG4, PLEKHH3, HOXD4, RIN2, TNFRSF1B, KCNAB3, CLDN15, ADAMTS13, KCNAB2, CRTAP, ZNF619, LMF1, PLTP, CTDSP2, PLEKHO2, NEBL, WDR86, ATG13, RAD9A, MAP3K14, DBP, EPHA7, MSRB2, FMN1, PLPP3, HOXC4, SECTM1, GSTM2, PLEKHF1, FSTL4, AKAP19, RXRA, NID1, SMARCD3, TRIP10, PROCA1, ASAP3, BAHCC1, RAB7B, PRSS27, RNF175, LDB1, CERCAM, PABPN1, ARHGEF19, MED16, UBTF, SULF2, SPEGNB, FIBIN, SMIM3, P3H1, FAM107A, C19orf38, MR1, COL8A2, ZNF629, C1QTNF1, CARD9, DLK1, SLC16A2, FLYWCH2, IL1R1, TRIM68, WDR81, KLHL22, C6, GGT7, COLEC11, SCN4B, SLC1A3, FKBP11, HOXA4, PKNOX2, NOP53, SOX15, PGM1, ECM1, FBLN7, TNNT1, WASF2, DHX58, SLC25A35, APBA3, ARHGEF17, DLK2, LAGE3, ACAD10, EPHB3, GHDC, PRSS12, GAS2, NEURL1B, BRD8, TMEM214, DUSP2, VPS51, SH2B1, POLM, TMEM221, PHOX2B, RGL4, ALKBH4, AK5, GPN2, CUL9, ACOT2, TCN2, PHYHD1, LSP1, KAZALD1, DNALI1, RCN3, MOB3C, CPLANE2, TMEM100, KBTBD4, ADAM33, LLGL1, SDHAF1, SOCS3, MYOM1, LTBP3, SEPTIN4, NUDT6, PLEKHB1, KREMEN1, MUTYH, LETMD1, NICN1, LRRN4CL, FBF1, APOE, TPBG, ACSF2, CPXM1, MAN2C1, UBA7, CHST14, CBLN3, MRPL10, SAMD1, XRRA1, VEGFB, KCNS3, ACTA2, COL14A1, CACNA1A, ROR2, ADCK2, TULP1, COL9A3, FGD1, KIAA1614, ZBED3, FMO1, REXO5, MTHFSD, CLEC11A, CCDC97, EMILIN2, MAGEA4, BMF, ACP7, OLFML2B, MIB2, SMARCD2, COPZ2, KCNE3, GAS1, FKBP9, SLC13A3, XAB2, MIEF2, GABRE, COG4, VPS9D1, ABCA6, DDIT4, VPS11, IL17D, CBX2, GPR132, NUMA1, CTDSP1, LOXL1, TNFRSF8, TTC31, MMP19, TGFB3, F2RL2, WDTC1, RAB42, ZNF16, ZFTA, CTF1, FUZ, PIM1, USP19, FGFR1, BCAS3, ZNF70, UBXN11, ALDH4A1, SLC48A1, THG1L, TKFC, GLUL, ABHD17C, EN1, CHST8, TNRC18, ZNF554, NEK9, TBX1, SALL2, KCNK5, MACROD1
